Paper: PMC6858565 (part 3 of 3)
Source: Rummagene, which extracts columns of genes from supplementary tables. Genes are given as human symbols even where the study used another organism, and not in the table's order.

Column: NIHMS1539058-supplement-Table_S2.xlsx-Table_2_5-Unnamed_1
Caption: 2974 retained introns (RIs) in the transcriptome of THP-1 cells (Extended Data Fig. 4a, **Supplementary Table 2**)
Genes (82): ACTR1B ALDOA ANAPC1 AP5Z1 ARHGEF7 ATIC BRAT1 CDK5RAP1 CGGBP1 COMMD3 COPB1 DDX23 DENND4B DLST EIF4G1 ENTR1 ERCC3 FAM32A FASTKD4 GANAB GART GNL3 GPR108 GRINA GTPBP2 HNRNPA2B1 HNRNPH1 IKBKB ILF2 INPPL1 IRAK1 IVNS1ABP LAMP1 MAF1 MCM3AP MICAL1 MORF4L2 MOV10 MRPL4 MTA2 MTCH1 NDUFA10 NDUFS2 NDUFV1 NONO NOP2 NOP56 NT5DC2 P4HB PCID2 PHKG2 PIH1D1 PNKP POLD1 POLD2 POLG PPP4C PPP6R1 PSMB4 PSMD6 PTOV1 RBBP7 RER1 RPL24 RPS11 RPS27A SHKBP1 SLC25A3 SLC75A1 SPAG5 STAT2 STAT6 STX4 TONSL TPP2 TRA2A TSN TUFM UPF3A UQCRC1 VPS28 ZRANB2

Column: NIHMS1539058-supplement-Table_S2.xlsx-Table_2_6-Unnamed_1
Caption: 2974 retained introns (RIs) in the transcriptome of THP-1 cells (Extended Data Fig. 4a, **Supplementary Table 2**)
Genes (304): AACS ABCD3 ABHD11 ABL1 ACADSB ADAR AHI1 AIP AKR1A1 AMPD3 ANKRD10 ANKRD17 AP4E1 APLP2 APPL2 ARFGEF2 ARGLU1 ARHGEF1 ARHGEF11 ARHGEF2 ARMH1 ARTN ATXN7L1 AURKAIP1 AURKB BLTP1 BMPR2 BTAF1 CAB39L CACNA2D4 CALCOCO1 CALU CAMKK2 CAPG CAPN2 CBX6 CCT8 CD33 CD46 CD47 CDK16 CDK20 CDK5RAP1 CDK9 CENPE CEP78 CHCHD7 CMTR1 COL27A1 COX7A2 CREBZF CSE1L CUL2 CYP20A1 CYTH1 DBR1 DCAF7 DCTD DCTN3 DCUN1D1 DEF8 DENND4B DMAC2 DNAJC5 DOK2 DPH7 DPM1 ECHDC2 EGLN1 EIF3K EIF5 ELF2 FASTKD1 FBXW5 FLAD1 FLNA FLOT2 FOXRED2 FRYL FZD3 GATD1 GDI1 GEMIN5 GGT7 GK5 GRIPAP1 GRN GSTK1 GUSB HACD2 HDGF HMGN5 HNRNPC HNRNPH1 HNRNPR HPS1 HS1BP3 IARS1 IBTK ICE2 IDH3B IKBKB IL17RA IL18 IMMP1L IQCE IQGAP3 IVD IVNS1ABP KAT2B KDM3B KDM4B KDM6B KIF17 KNTC1 LETMD1 LIMK2 LSM14B LSM8 LTAP1 LTBP4 LTK LYPLA2 MAD2L2 MAN1B1 MAN2B2 MANBA MAP4 MAP4K2 MBD1 MED23 MEGF6 METTL26 MICALL2 MOB1A MOSPD2 MRFAP1 MRPL17 MRPL21 MRPS10 MTCH1 MVD NAA35 NAV3 NBEAL2 NBN NDUFV1 NEK7 NIBAN1 NISCH NME6 NOCT NONO NOP2 NPL NR1H2 NUCB2 NXF3 OGT OTX1 P2RX1 P2RX4 P3H1 PABPC1 PAIP1 PAN3 PAXX PCK2 PDE4A PDLIM5 PHF19 PIGA PIR PITPNM1 PNKD POC5 PPP1R12C PPP2R2A PPP2R5C PPP4C PPP4R3A PRP4K PRPF38B PRRC2C PSMA4 PSMG1 PTBP2 PTK2B PTPN18 PTPN7 PTTG1IP QTRT1 RAB2A RAB44 RABGAP1L RAP1B RASAL3 RASSF5 RB1 RBCK1 RBM39 RBM42 REX1BD RHBDL1 RNF216 RPL35A RPP30 RPS15 RPS19 RPS24 RSL1D1 RSL24D1 S100A9 SAR1A SCML2 SDC2 SENP6 SEPTIN6 SERPINB6 SFPQ SFT2D1 SH3BP2 SHOC2 SIN3B SKA2 SLC11A1 SLC22A31 SLC25A20 SLC35B3 SLC44A1 SLC66A3 SLC75A1 SMIM29 SMYD2 SMYD3 SNRPG SNX3 SPAG9 SPRYD7 SRP9 SRSF6 SSH3 SSNA1 ST3GAL3 STAT2 STIL STIM2 SUB1 SYNGR2 SYNJ1 SYTL1 TACC1 TASP1 TCF3 TIAL1 TLE1 TM2D1 TMBIM6 TMEM106C TMEM116 TMEM42 TOMM40 TOP1MT TOR1A TPM3 TPRKB TRAF3 TRAPPC6A TRIM28 TRMT2B TTC38 TUBGCP6 TYK2 TYROBP UBA7 UBE2C UBE2E1 UBE2J2 UBP1 UBXN2B UGGT2 ULK3 UPF3A UQCC1 UQCRH USF1 USP21 UTP18 UTP20 VAPA VWA8 WDR27 WDR70 WRAP73 XYLB YDJC ZDHHC3 ZFAND6 ZNF282 ZNF444 ZNF532 ZNF692 ZNF92 ZZZ3

Column: NIHMS1539058-supplement-Table_S2.xlsx-Table_2_7-Unnamed_1
Caption: 2974 retained introns (RIs) in the transcriptome of THP-1 cells (Extended Data Fig. 4a, **Supplementary Table 2**)
Genes (322): ABCE1 ABHD14A-ACY1 ACLY ACTR2 ACY1 ADPGK AKR1A1 ALDOA ALG1 ANAPC16 ANKZF1 APH1A APP ARHGAP4 ARHGAP9 ARHGEF1 ARHGEF11 ARHGEF2 ARPC3 ATAD1 ATG16L1 ATP5MF ATRN BCCIP BCL2L12 CAPN2 CARD9 CBX3 CCDC22 CCDC91 CCT8 CD33 CD47 CDAN1 CDC27 CDK5 CENPW CFAP119 CHD1L CLASRP COL23A1 COL27A1 COMMD3 COPE COX16 CPNE1 CSE1L CSGALNACT2 CSNK2A2 CTBP1 CTDSPL2 DAP3 DCTN3 DDX54 DENND4B DEPDC5 DHX37 DIS3 DIS3L2 DMXL2 DNM2 DPP9 ECHDC2 EGLN1 EIF2B4 EIF4A2 EIF4B EIF6 ELL ELOC EMC1 EMC8 ENTR1 EPS15 EXOSC3 FANCD2 FANCI FCER1G FDPS FES FLOT2 FUBP1 GAPDH GGCT GGCX GLYR1 GNAS GNL3 GRAMD1A GRIPAP1 GSTK1 GUSB HAUS1 HAUS4 HDAC1 HEATR3 HMGN1 HNRNPA2B1 HNRNPC HNRNPD HNRNPH1 HNRNPK HNRNPM HOOK2 HPS1 HSPD1 IFT43 IFT52 IL17RA IMMT IMPDH1 IPO4 IST1 ITSN2 IVD IVNS1ABP LAMTOR4 LGALS8 LGALS9 LRP8 LSM14B LSM8 LTAP1 LTBR LTN1 LUC7L3 LYST MACROH2A1 MAD2L2 MAIP1 MAP2K5 MAP7D1 MAPK12 MAPKAPK2 MAX MED24 METAP1D METTL26 MFSD12 MIB2 MICAL1 MPND MRFAP1 MRPL21 MRPL3 MRPL33 MRPS10 MTCH1 MTRR MVB12A MX1 MYL6 NADSYN1 NAP1L1 NASP NCBP1 NDOR1 NDST2 NDUFS3 NEDD8 NEMF NISCH NOP2 NOP56 NREP NSA2 NUCB2 OLA1 ORAI3 ORC3 P3H1 P4HA1 P4HB PABPC1 PABPC4 PAPOLA PARVG PCBP2 PCMT1 PDCD2 PEX14 PGM3 PHB2 PHF19 PHKB PHPT1 PNISR PNKP PPCS PPP1R12C PPP1R7 PPP2R5C PPP2R5D PRC1 PREB PREP PRKCSH PRMT2IP PRP4K PRPF38B PRRC2C PSIP1 PSMA4 PSMG1 PTMA PUM3 PYCARD R3HDM4 RAB6A RAN RBIS RBM26 RBM39 RHEX RMND5B RNF13 RNF216 RNF31 RPL18A RPLP0 RPP30 RPS24 RSL24D1 RWDD2B S100A9 SAE1 SAR1A SCMH1 SCNM1 SEC31A SKP1 SLC22A15 SLC25A20 SLC75A1 SMARCD2 SMC3 SMYD2 SNRPG SNX14 SNX3 SNX5 SPAG9 SPART SPG7 SPIDR SPNS3 SPTAN1 SRP9 SRRM2 SRSF7 SS18 SSB SSBP2 SSNA1 STIM1 STK10 STRIP1 STX16 SUB1 SUPT16H SUPT20H SUPT7L SYCP2L SYNGR2 SYVN1 TAF10 TAF1D TARBP2 TAX1BP1 TCF25 TCF3 TENT2 TFDP1 TIAL1 TIMP1 TMBIM6 TMCO1 TMEM106C TMEM179B TMPO TOMM40 TOP3B TP53RK TPRA1 TPRKB TRIM28 TRIP10 TRPM2 TRPM7 TSPO TSR3 TTC17 U2SURP UBAP2L UBE2C UBE2E1 UBE2E3 UBE2I UBN1 UCHL3 UGP2 UHRF1 UNCX UQCRH USP10 USP48 UTP6 UTRN UXS1 VAV3 WARS1 WBP4 WDFY4 WDR5 WDR75 WRAP73 XRCC6 YDJC ZFAND6 ZNF121 ZYX ZZZ3

Column: NIHMS1539058-supplement-Table_S2.xlsx-Table_2_8-Unnamed_1
Caption: 2974 retained introns (RIs) in the transcriptome of THP-1 cells (Extended Data Fig. 4a, **Supplementary Table 2**)
Genes (63): ACLY AKR1A1 ANKZF1 ATAD1 BCCIP CDC27 CDK5 CENPW COPE CPNE1 EGLN1 EIF4A2 ELOC FUBP1 GGCX GLYR1 GNL3 GSTK1 HNRNPD HOOK2 HSPD1 LUC7L3 MAIP1 MFSD12 MICAL1 MRPL3 MRPS10 MYL6 NDOR1 OLA1 P4HB PABPC1 PABPC4 PAPOLA PHPT1 PNISR PPP1R12C PRPF38B PSIP1 PSMA4 RBM26 RBM39 RSL24D1 SAR1A SKP1 SLC75A1 SMC3 SNX3 SPART SPTAN1 SSB SSNA1 STX16 SUPT7L TAF1D TARBP2 TMEM179B TMPO TPRKB TTC17 UBAP2L UBE2C ZZZ3
